Gene lists read by software from the paper's tables and supplementary files (Rummagene). Names were converted to human gene symbols, whatever the organism studied; row order is not kept.

Genes (11): FCER2, IL2RB, CD180, FCAR, LY9, CD40LG, CD37, CD69, ICAM3, IL2RG, ICOS
Column: 2735414.f1.docx-1-Negative_in_FGF-2-treated_cells
Caption: Supplementary Table S1: antibodies used in this study. Supplementary Figure S1: surface marker profile of human iPSC-derived myogenic progenitors. (A) 89 surface markers that were not detected in FGF-2-treated cells. (B) 56 surface markers that did not show noticeable different expression levels between FGF-2-treated and nontreated cells. (C) 10 surface markers that showed higher expression in FGF-2-treated cells and 23 that showed lower expression in FGF-2-treated cells. Supplementary Figure S2: surface markers that failed to enrich human iPSC-derived myogenic progenitors. A visibly similar number of myotubes were found in both positive and negative fractions of human iPSC-derived EZ sphere cells sorted based on their expression of CD13, CD24, CD26, CD49b, CD49f, CD82, CD98, CD164, ErbB3, and integrin α7; these markers were unable to enrich myogenic progenitors. Scale bar = 20 μm. Supplementary Figure S3: surface marker profiling of human PSC-derived myogenic progenitors by flow cytometry. Expression of positive markers CD29, CD56, CD146, and CD271, negative marker CD15, and “no enrichment” marker CD184 (from left to right) in human iPSC-derived (top) and ESC-derived (bottom) FGF-2-treated EZ sphere cells  Click here for additional data file

Genes (15): CD22, PSG1, CD226, CR2, FASLG, HLA-DPB1, TNFSF8, CD274, CD19, TNFRSF1B, CD36, IL1R2, NCR3, C5AR1, CD48
Column: 2735414.f1.docx-1-Negative_in_FGF-2-treated_cells_1

Genes (12): ITGB4, CR1, ITGB2, NCR2, SLAMF1, PLAUR, PDCD1LG2, CEACAM8, CD177, INSR, CD7, SPN
Column: 2735414.f1.docx-1-Negative_in_FGF-2-treated_cells_2

Genes (12): LILRA5, TNFRSF13C, CD33, CD6, CD84, NCR1, CD83, CD86, TNFSF9, SIRPB1, CD209, CSF2RA
Column: 2735414.f1.docx-1-Negative_in_FGF-2-treated_cells_3

Genes (12): TNFRSF4, TNFRSF9, CD80, CD163, CD5, CSF3R, SIGLEC9, FLT3, MRC1, SELPLG, GP9, FCGR1A
Column: 2735414.f1.docx-1-Negative_in_FGF-2-treated_cells_4

Genes (12): PECAM1, PTGDR2, CCR7, SELP, IL7R, CD244, CCR6, SIGLEC7, SELPLG, CCR5, CD14, ITGAE
Column: 2735414.f1.docx-1-Negative_in_FGF-2-treated_cells_5

Genes (13): TNFRSF13B, KDR, CCR3, LAIR1, KLRK1, SELL, IL6R, ABCB1, ICAM2, CD74, CD28, CD4, KLRB1
Column: 2735414.f1.docx-1-Negative_in_FGF-2-treated_cells_6

Genes (10): IL12RB1, TLR2, CD27, SELE, GYPA, ENTPD1, IL4R, CXCR3, SEMA4D, CD72
Column: 2735414.f1.docx-1-Negative_in_FGF-2-treated_cells_7

Genes (12): IL3RA, IL10RA, PDCD1, CD70, KIR2DS1, KLRD1, CD2, KIR3DL1, TSPAN7, CD38, CD53, CXCR1
Column: 2735414.f1.docx-1-Negative_in_FGF-2-treated_cells_8

Genes (7): CD44, CD47, CD58, CD34, CD46, ITGA5, PTPRC
Column: 2735414.f1.docx-2-Expression_level_not_different_between_FGF-2_and_FGF-2

Genes (7): CD93, LRP1, CD63, THY1, CD81, TFRC, CD59
Column: 2735414.f1.docx-2-Expression_level_not_different_between_FGF-2_and_FGF-2_1

Genes (7): LAMP1, LAMP2, CD99, SEMA7A, NECTIN2, KIT, LIFR
Column: 2735414.f1.docx-2-Expression_level_not_different_between_FGF-2_and_FGF-2_2

Genes (7): CDH5, BSG, F3, IFNGR1, SDC1, THBD, IL6ST
Column: 2735414.f1.docx-2-Expression_level_not_different_between_FGF-2_and_FGF-2_3

Genes (7): ALCAM, IGF1R, L1CAM, MUC1, CD151, CD200, CTLA4
Column: 2735414.f1.docx-2-Expression_level_not_different_between_FGF-2_and_FGF-2_4

Genes (7): FGFR3, FGFR4, FGFR2, F11R, ERBB2, ICOSLG, FGFR1
Column: 2735414.f1.docx-2-Expression_level_not_different_between_FGF-2_and_FGF-2_5

Genes (5): CXCR4, NGFR, MCAM, ABCG2, CD164
Column: 2735414.f1.docx-3-High_in_FGF-2_1

Genes (6): ITGB1, CD9, FUT4, MCAM, NCAM1, NGFR
Column: SCI2022-2735414.nxml--Markers
Caption: potential. Protein names and representative biological roles of these 6 markers are summarized in **Table 1**  Selected markers and their known biological involvements in human cellsCD9CD29CD56CD146CD271CD15

Paper: PMC8894063
